Paper: PMC5915769
Gene lists read by software from the paper's tables and supplementary files (Rummagene). Names were converted to human gene symbols, whatever the organism studied; row order is not kept.

Column: dr-22-1-73.nxml--Genes
Caption: expression. Primer pairs synthesized for the primer sequences of each gene are shown in **Table 1**  All primer sequences used for RT-PCR and RT-qPCRXBP1CHOPBiPATF4GRP94Bcl2L1BaxCaspases-3GAPDH
Genes (5): ATF4 DDIT3 GAPDH HSP90B1 XBP1
